Paper: PMC9233732 (part 3 of 3)
Source: Rummagene, which extracts columns of genes from supplementary tables. Genes are given as human symbols even where the study used another organism, and not in the table's order.

Column: 13238_2021_898_MOESM3_ESM.xlsx-hNSC-Unnamed_1
Caption: Supplementary file3 (XLSX 717 kb)
Genes (1214): ABCA1, ABCA5, ABCA8, ABHD3, ABHD8, ABTB1, ACHE, ACKR1, ACKR3, ACSL1, ACSS1, ACSS3, ADA, ADAM12, ADAM22, ADAMTS10, ADAMTS14, ADAMTS19, ADAMTS2, ADAMTS20, ADAMTS3, ADAMTS8, ADAMTS9, ADARB1, ADCY7, ADCY8, ADCYAP1R1, ADGRA2, ADGRG6, ADORA1, ADRA2B, ADRA2C, AFAP1L2, AHI1, AHRR, AJAP1, AK1, AK4, AKAP19, ALPK2, ALX1, ALX4, AMER2, AMER3, AMY2B, ANKDD1B, ANKH, ANKRD18A, ANKRD35, ANKRD36, ANKRD36C, ANKRD44, ANKRD6, ANKS1B, ANO4, ANO5, ANOS1, AP1G2, APBA1, APLN, APOBEC3F, ARAP3, ARFGEF3, ARHGAP22, ARHGAP26, ARHGAP28, ARHGAP36, ARHGAP6, ARHGDIB, ARID3A, ARL4A, ARPC1B, ARSF, ARSL, ARX, ASGR2, ASTN1, ATG4A, ATOH8, ATP1B2, ATP6AP2, ATP6V1E2, ATP8A1, ATP8A2, AVPR2, AXIN2, B3GNT2, BAALC, BAD, BAIAP3, BAMBI, BBOX1, BCL11A, BCL11B, BCL6, BEAN1, BEST1, BEST2, BEX5, BFSP1, BICC1, BMAL2, BMF, BMP4, BMPER, BOLA2B, BOP1, BTF3, BTN3A2, C1QL1, C1S, C20orf204, C3orf70, C6orf118, C6orf163, C8orf34, CABIN1, CABP7, CACNA1B, CACNA1C, CACNA1E, CACNA1G, CACNA2D1, CALB2, CALCR, CAMK2N1, CAMK4, CAMKV, CAPG, CARD10, CASP10, CASZ1, CATSPER2, CATSPERG, CAVIN3, CAVIN4, CBLN1, CBS, CCDC152, CCDC169, CCDC171, CCDC180, CCDC3, CCDC39, CCDC78, CCDC85B, CCL2, CCNA1, CCS, CCSER1, CD101, CD109, CDC42EP5, CDCP1, CDH15, CDH18, CDH6, CDHR1, CDHR2, CDKL1, CDKL2, CDKN2A, CDKN2B, CDS1, CDYL2, CES3, CFAP126, CFAP221, CFAP300, CFAP43, CFAP44, CFAP52, CFAP61, CFAP69, CFAP70, CFI, CFLAR, CHAC1, CHL1, CHODL, CHRD, CHRM3, CHRNA4, CHRNB4, CHST1, CHST11, CHST12, CHST15, CHST6, CHST7, CHST9, CIMAP3, CISD3, CITED1, CITED4, CKM, CLDN15, CLEC11A, CLEC18B, CLEC4A, CLHC1, CLMB, CLMP, CLVS1, CLVS2, CMKLR2, CMTM7, CMTM8, CNNM1, CNR1, CNTN1, CNTN2, CNTN4, CNTN6, CNTNAP3, CNTNAP3B, CNTNAP5, COBLL1, COL12A1, COL14A1, COL1A1, COL22A1, COL23A1, COL25A1, COL26A1, COL4A5, COL4A6, COL5A3, COL8A1, COLEC12, COMTD1, CORO1A, CP, CPA4, CPAMD8, CPEB2, CPLANE2, CPLX1, CPLX2, CRELD1, CRLF3, CRYBB1, CSMD2, CSRP1, CTNNA2, CTSK, CXCL2, CXCL3, CXCL5, CYBA, CYP1B1, CYP26A1, CYP26B1, CYP2D6, CYP2S1, CYP39A1, CYP46A1, CYP51A1, CYP7B1, DAAM2, DACH1, DACH2, DACT2, DBX1, DCHS2, DDX47, DENND1B, DGKB, DIO3, DIRAS3, DKK1, DKK2, DMBX1, DMD, DMGDH, DMKN, DMRTA1, DNAH7, DNAH9, DNASE2, DNER, DNM3, DPP10, DPP6, DPPA4, DPY19L2, DPYS, DRAXIN, DRC2, DRC3, DRD2, DRD4, DRD5, DSCC1, DSEL, DUSP23, EBF2, EBLN2, ECM1, EDNRB, EFCAB13, EFEMP1, EFHD2, EFNA2, EGF, EGFL7, ELAPOR1, ELFN1, ELMO1, ELN, EMILIN2, EMP1, EN1, ENPP2, ENPP4, EPB41L4B, EPHA10, EPHA3, EPHA7, EPHB3, EPHB6, EPPK1, EPS8L1, ERV3-1, ETS1, EVA1B, EXOSC4, EYA1, EYA2, EYA4, F11R, F2RL1, FABP7, FAM107A, FAM135B, FAM167A, FAM174A, FAM181B, FAM43A, FAT4, FBLN1, FBLN5, FBN3, FBXO2, FBXO32, FBXW4, FEM1A, FEZF2, FGD5, FGF12, FGF19, FGFBP3, FGFRL1, FILIP1, FKBP1B, FLI1, FLNC, FLRT1, FLRT2, FLRT3, FMN1, FMO5, FOSL1, FOSL2, FOXB1, FOXC1, FOXN4, FOXO1, FOXP2, FRAT2, FRMD3, FRMPD1, FRZB, FSIP2, FST, FSTL5, FUOM, FUT9, FXYD5, FZD1, FZD2, FZD7, FZD9, GABRA5, GABRB3, GABRE, GABRG3, GADD45GIP1, GALNT13, GALNT3, GALNT9, GASK1A, GATM, GBGT1, GBP1, GBX2, GDAP1L1, GDF7, GDPGP1, GFRA2, GGCT, GIPC3, GLB1L3, GLI1, GLP1R, GLYATL2, GNAO1, GNB1L, GNB3, GNRH1, GOLGA8A, GPC4, GPR173, GPR37, GPR50, GPR62, GPR75, GPR85, GPRIN3, GRAP, GREM1, GREM2, GRHL3, GRIA2, GRIA3, GRIA4, GRID1, GRIK2, GRIK5, GRIN2A, GRIN2C, GRIN3A, GRIPAP1, GRM4, GSX1, GTF2IRD2, GTF2IRD2B, GUCY1A2, H2BC12, H4C12, HAPLN1, HBQ1, HCFC2, HECW1, HES3, HES5, HIF3A, HLA-DQB1, HMCN1, HNMT, HNRNPU, HOXA3, HRK, HS3ST1, HS3ST2, HS3ST3A1, HS3ST3B1, HSPB8, HTRA3, HYCC2, IFI16, IFI44, IFI44L, IFITM1, IGF2, IGFL4, IGLON5, IGSF10, IGSF11, IL10, IL13RA2, IL18BP, IL1RAPL1, IL32, INSIG1, INSR, INSYN2A, IQCN, IQGAP2, IQSEC3, IQUB, IRAK1, IRF9, IRS4, IRX3, IRX4, ISG15, ISLR2, ITGA1, ITGA2, ITGA3, ITGA9, ITPRIPL1, JMJD7-PLA2G4B, JOSD2, JPH2, JPH4, KBTBD8, KCNA3, KCNAB3, KCNB1, KCNC3, KCNC4, KCND1, KCND3, KCNG1, KCNH7, KCNJ6, KCNK3, KCNMA1, KDR, KHDC1, KHK, KIAA1755, KICS2, KIF26B, KISS1R, KLF4, KLF8, KLHDC7A, KLHL14, KLHL35, KLHL4, KRABD2, LAG3, LAMA2, LAMA4, LAMC3, LAMTOR2, LBX1, LEF1, LENG9, LGALS1, LGALS3, LGR4, LGR5, LHFPL6, LHX4, LHX5, LHX9, LIMD2, LIMS2, LIN28A, LIN7A, LIPG, LITAF, LIX1, LLGL2, LMCD1, LMX1A, LNX2, LOXL2, LPAR6, LPL, LRAT, LRATD1, LRFN1, LRIG1, LRP1B, LRP2, LRRC17, LRRC20, LRRC4C, LRRC7, LRRIQ1, LRRK2, LRRN2, LRRTM1, LRRTM3, LTB4R, LTBP1, LTBP2, LUZP2, LY6H, LYG2, MAB21L1, MAB21L2, MAF, MAGI2, MAOB, MAP1LC3C, MAP2K5, MAP7, MASP1, MASP2, MATN3, MBOAT1, MBP, MCF2, MCF2L2, MCHR1, MCTP2, MDGA1, MDM4, MED18, MEGF10, MEGF11, MFSD2A, MGST1, MGST2, MKRN3, MLXIPL, MMP17, MMP24, MMRN1, MOCOS, MOK, MPV17L, MRC2, MRPL12, MRPL34, MRPL38, MS4A6A, MSX1, MSX2, MT-ATP8, MTLN, MUC20, MX2, MXD1, MXRA5, MYCL, MYD88, MYH7, MYLIP, MYO10, MYO1D, MYO7A, MYT1, MYT1L, NAALAD2, NALCN, NALF1, NAP1L2, NECAB2, NEFH, NEK6, NELL1, NETO1, NEURL1, NEUROG2, NEXMIF, NFASC, NFIA, NFIB, NGFR, NHERF2, NHLH1, NHLH2, NICOL1, NID1, NIPAL3, NKAIN2, NKAIN3, NKD1, NKTR, NKX3-2, NKX6-1, NKX6-2, NLRX1, NMB, NME8, NMNAT2, NMRAL1, NOS3, NOSTRIN, NOTUM, NPEPL1, NPHS1, NPIPB3, NPIPB4, NPPC, NPR3, NPY, NPY1R, NPY2R, NPY5R, NR2E1, NR2F6, NR3C1, NR6A1, NRG1, NRG3, NRG4, NRIP1, NRP1, NRXN1, NRXN2, NRXN3, NSG2, NSMCE1, NSUN6, NT5DC2, NT5E, NTN1, NTNG1, NTNG2, NWD2, OCA2, OCEL1, OGFRL1, OGT, OLFM1, OLFML2A, OLIG1, OLIG2, OLIG3, ONECUT1, ONECUT3, OPCML, OSBPL10, OSTN, OTUD5, OTX1, OTX2, PAM16, PAPLN, PAQR5, PARM1, PAX2, PAX6, PCDH10, PCDH18, PCDH19, PCDH8, PCDH9, PCDHA10, PCDHA12, PCDHA13, PCDHB5, PCDHGA11, PCDHGA7, PCDHGB4, PCDHGB6, PCOLCE, PCSK2, PCYT1B, PDE9A, PDIA2, PDLIM3, PDXP, PENK, PERP, PFKFB2, PGCKA1, PHACTR2, PHACTR3, PHLDA2, PHOSPHO2, PHOX2B, PHYHIP, PHYHIPL, PI15, PID1, PIEZO2, PIM2, PKHD1L1, PKNOX2, PLA2G3, PLAAT1, PLAC9, PLCB2, PLCH2, PLEKHA6, PLEKHF1, PLEKHH2, PLIN4, PLP1, PLPPR5, PLXNA4, PLXND1, PMAIP1, PMFBP1, PNPLA3, PNPLA7, PODXL, POSTN, POTEF, POU2F2, POU3F3, POU4F2, PPARGC1A, PPARGC1B, PPFIA2, PPIC, PPM1H, PPP1R3F, PRDM12, PRDM13, PRELID3B, PRKCB, PRKCG, PRLR, PRMT8, PRND, PROB1, PRR7, PRRG3, PRSS12, PSD2, PSMG3, PTCH1, PTCHD1, PTF1A, PTGER4, PTGFR, PTH1R, PTPRN, PTPRO, PTPRQ, PTPRT, PTPRZ1, PWWP3B, PYGL, RAB32, RAB3B, RAB3C, RAB40A, RAB5IF, RAB6C, RAB9B, RADIL, RAI2, RALYL, RAMP1, RAPGEF5, RARG, RASD1, RBM11, RBM41, RBM47, RBP2, RCAN2, REC8, RELB, RELN, REPS2, RGMA, RGPD6, RGS10, RGS19, RGS20, RGS4, RGS5, RHBDF2, RHOB, RIC3, RICTOR, RIDA, RIMBP2, RIMS1, RIMS4, RIPPLY3, RLBP1, RNASE1, RNF152, RNF208, RNF43, RNPC3, ROBO3, ROR2, RORA, RORB, RPL36A, RPL39L, RPRM, RPS17, RPS18, RPS6KA5, RRAS, RSPH4A, RSPO1, RSPO3, RTL1, RTN1, RUNDC3A, RUNX1T1, RWDD3, RYR1, RYR2, S100A10, S100A11, S100A13, S100A16, S100A6, S1PR1, S1PR5, SACK1H, SALL1, SALL4, SAMD11, SAMD5, SAXO2, SCG2, SCG3, SCN11A, SCN2A, SCN3A, SCN3B, SCN9A, SCNN1A, SCTR, SCUBE1, SCUBE2, SDF2L1, SEC14L6, SELENBP1, SELENOP, SELPLG, SEMA3B, SEMA3D, SEMA3E, SEMA6B, SERPINA5, SERPINB9, SERPINI2, SERTAD1, SETD6, SEZ6, SEZ6L, SEZ6L2, SFRP2, SFTPA2, SGIP1, SGK1, SGPP2, SH3BP1, SH3GL3, SH3RF3, SH3TC2, SHF, SHISA2, SHISA3, SHISA6, SHOX2, SIGIRR, SIPA1, SIT1, SKOR2, SLC12A4, SLC15A2, SLC16A7, SLC1A2, SLC1A6, SLC22A23, SLC24A3, SLC25A27, SLC2A1, SLC2A6, SLC30A4, SLC33A2, SLC34A2, SLC35A2, SLC35F2, SLC38A5, SLC38A8, SLC44A5, SLC45A2, SLC6A1, SLC6A11, SLC6A15, SLC6A6, SLC7A14, SLC9A3, SLCO3A1, SLCO5A1, SLFN12, SLIT1, SLIT2, SLIT3, SLITRK1, SLITRK3, SLITRK4, SMCO4, SMIM1, SMIM17, SMOC1, SMOC2, SNAP91, SNCAIP, SNED1, SNTB1, SNTG2, SNX10, SNX20, SOCS2, SORCS1, SORCS2, SORCS3, SOST, SOX21, SOX3, SOX6, SOX7, SOX8, SOX9, SP100, SP140L, SP5, SP8, SPACA4, SPARCL1, SPATA18, SPATA25, SPEF2, SPHK1, SPMIP8, SPOCK2, SPOCK3, SPRY4, SPTBN5, SREBF1, SRL, SRXN1, SST, SSTR1, SSTR2, SSTR3, ST6GALNAC5, ST8SIA3, STAG3, STARD8, STC1, STEAP1B, STEAP2, STEAP3, STRADA, STUB1, STUM, STXBP2, STXBP5L, SULF1, SULT1C2, SV2C, SVEP1, SVOP, SWI5, SYN2, SYNPO, SYT10, SYT11, SYT13, SYT14, SYT6, SYT7, SYT9, TAC1, TAS1R3, TAS2R10, TBC1D32, TBX18, TC2N, TCAF2, TCEAL2, TCERG1L, TCIRG1, TDRD7, TEK, TERT, TESC, TESMIN, TFAP2C, TFE3, TGFB1, TGFBR3, TGM2, TH, THAP6, THBD, THEMIS2, THOC3, THSD4, THY1, TIMP3, TKTL1, TLL2, TLX1, TMC7, TMEFF2, TMEM108, TMEM132C, TMEM132E, TMEM150C, TMEM179, TMEM187, TMEM200A, TMEM42, TMEM52, TMOD1, TMPRSS5, TMT1B, TNC, TNFAIP2, TNFAIP3, TNFRSF11A, TNFRSF19, TNFRSF9, TNMD, TNS1, TOR4A, TOX, TP73, TRABD2A, TRABD2B, TRADD, TRANK1, TRDN, TRIM6, TRIM67, TRIQK, TRNP1, TRPA1, TRPM3, TSGA10IP, TSHZ1, TSHZ3, TSPAN19, TSPAN7, TSPAN9, TSPEAR, TSSK4, TTN, TUNAR, TWF2, UBE2QL1, UBXN10, UGT8, UNC5B, UNC5C, UNC5D, UNC79, UNC80, UNCX, USP31, USP43, USP44, VAMP1, VAMP5, VASP, VAV3, VAX2, VCAM1, VILL, VSNL1, VSTM2A, VSTM2B, VSTM4, VWA1, VWA5B1, VXN, WDR17, WDR49, WFDC1, WNT1, WNT10B, WNT2B, WNT3, WNT4, WNT7A, WNT7B, WSB1, WSCD2, XDH, XK, XKR8, YBX2, YDJC, YPEL4, ZBED6, ZBTB37, ZBTB7C, ZDHHC11B, ZDHHC22, ZFPM2, ZIC4, ZMAT1, ZMAT4, ZNF117, ZNF169, ZNF221, ZNF229, ZNF253, ZNF254, ZNF300, ZNF350, ZNF415, ZNF440, ZNF441, ZNF471, ZNF491, ZNF506, ZNF527, ZNF536, ZNF544, ZNF546, ZNF558, ZNF563, ZNF585A, ZNF619, ZNF624, ZNF626, ZNF66, ZNF69, ZNF703, ZNF704, ZNF713, ZNF737, ZNF789, ZNF829, ZNF860, ZNF878, ZNF891, ZP3, ZSCAN1
